Gene lists read by software from the paper's tables and supplementary files (Rummagene). Names were converted to human gene symbols, whatever the organism studied; row order is not kept.

Genes (37): SMAGP, DHRS9, B4GALT2, TCL1A, ZNF331, FCGBP, KIR2DL3, LGALS2, SPTSSA, IFT38, RTN1, MYCBP2, DUSP2, CTSW, DUSP6, FCGR3B, MEF2C, TSR2, ZNF808, CCL4, IFFO1, TLR7, CHKB, S100B, GSTZ1, EPS8, RAP1GAP2, ZNF628, GZMM, ITGA6, PPP2R1A, HEATR3, TNFRSF8, DPY19L3, CACNA2D3, MICAL1, SUMF1
Column: 12026_2022_9270_MOESM4_ESM.docx-0-Gene_symbol
Caption: We analyzed the integration of GSE**1**  (DOCX 17.2 KB)

Paper: PMC9273552
